Paper: PMC5376749
Gene lists read by software from the paper's tables and supplementary files (Rummagene). Names were converted to human gene symbols, whatever the organism studied; row order is not kept.

Column: EMMM-9-498-s005.xlsx-Sheet1-Table_EV4
Caption: other genes. Interestingly, the most recurrently deleted RPG in these cell lines was RPL22 (**Table EV4**)  Table EV4  Click here for additional data file
Genes (16): RPS12, RPL5, RPL11, RPL29, RPLP2, RPS15, RPL22, RPS25, RPL3, RPSA, RPL17, RPL13, RPS6, RPL9, RPL14, RPS17

Column: EMMM-9-498-s002.xlsx-t1_t20-Table_EV1
Caption: numbers consistent with hemizygous loss (Fig 2A), and few RPGs showed recurrent homozygous deletions (**Table EV1**)  Table EV1  Click here for additional data file
Genes (11): RPL13, RPS21, RPL6, RPS5, RPL14, RPL7A, RPS4X, RPL31, RPS9, RPS3A, RPL27

Column: EMMM-9-498-s004.xlsx-Sheet1-Table_EV3
Caption: protein levels and increased P21 transcript levels (Figs 2C and D, and EV3, and **Table EV3**)  Table EV3  Click here for additional data file
Genes (8): RPL29, RPL14, RPL21, RPL13, RPL26, RPS12, RPSA, RPS6

Column: EMMM-9-498-s003.xlsx-TCGA_per_gene-Table_EV2
Caption: 2012; Rao et al, 2012; De Keersmaecker et al, 2013; Novetsky et al, 2013; **Table EV2**  Table EV2  Click here for additional data file
Genes (20): RPS2, RPL3, RPL10, RPL19, RPL18, RPL5, RPS6, RPL13A, RPL22, RPS5, RPL7, RPS3, RPL11, RPS18, RPL31, RPL6, RPL14, RPL8, RPS13, RPL4
